Paper: PMC5886401
Gene lists read by software from the paper's tables and supplementary files (Rummagene). Names were converted to human gene symbols, whatever the organism studied; row order is not kept.

Column: pone.0193565.s005.xlsx-complete_merged_data_-_mutation-Unnamed_0
Caption: of high throughput sequencing technology. A complete table of genomic variants is provided in **S1 Table**  Mutation landscape of DIPG samples.Gene level mutation and variation status of sequenced DIPG samples.(XLSX)  Click here for additional data file
Genes (589): AAK1, ABCA1, ABL1, ABL2, ACBD3, ACVR1, ACVR2A, ACVR2B, ACVRL1, ADAMTS18, ADAMTS3, AJUBA, AKAP4, AKT1, AKT2, AKT3, ALDH5A1, ALK, ALKBH7, ALMS1, ANKK1, APOO, ARHGAP15, ARID2, ARSD, ARSF, ASB12, ASPM, ATM, ATN1, ATP1B2, ATRX, AURKA, AURKB, AURKC, AXL, BCHE, BCL2, BCL2A1, BCL2L10, BCL9, BCOR, BIRC5, BLK, BMP2K, BMPR2, BMX, BORA, BRAF, BRCA1, BRCA2, BRSK2, BTK, C7, CACNB1, CAMK1, CAMK1D, CAMK1G, CAMK2A, CAMK2B, CAMK2D, CAMK4, CAMKK1, CAMKK2, CAVIN2, CCND1, CD276, CDC16, CDC27, CDC42BPA, CDC42BPB, CDC42BPG, CDCA8, CDK1, CDK11A, CDK11B, CDK14, CDK16, CDK17, CDK18, CDK19, CDK2, CDK3, CDK4, CDK5, CDK6, CDK7, CDK8, CDK9, CDKAL1, CDKL3, CDKN2A, CDKN2B, CENPF, CEP162, CFAP61, CFHR4, CHCHD7, CHEK2, CHI3L1, CHUK, CIT, CLK1, CLK2, CLK4, CLMN, CMA1, CNGA4, COL6A3, COQ8A, COQ8B, CRIM1, CSF1R, CSK, CSNK1A1L, CSNK1D, CSNK1E, CSNK1G1, CSNK1G2, CSNK1G3, CSNK2A1, CSNK2A2, CTSA, CTSG, CYB5D1, CYP4F3, DAPK1, DAPK2, DAPK3, DAXX, DCLK1, DCLK2, DCLK3, DDAH1, DDR2, DENND5B, DIS3, DMBT1, DMPK, DNHD1, DOCK2, DOP1B, DSP, DYNC1LI1, DYRK1A, DYRK1B, DYRK2, EDNRA, EGFLAM, EHMT1, EHMT2, EIF2A, EIF2AK2, EPHA1, EPHA2, EPHA3, EPHA4, EPHA5, EPHA6, EPHA7, EPHA8, EPHB1, EPHB2, EPHB3, EPHB6, ERBB2, ERBB4, ERC1, ERN1, ESYT2, ETV5, FARSA, FAT1, FBLN7, FBN3, FCHO1, FEM1B, FER, FES, FGF3, FGFR1, FGFR2, FGFR3, FGFR4, FGR, FHL2, FILIP1, FILIP1L, FLT1, FLT3, FLT4, FRK, FRMPD1, GADD45A, GAK, GLI1, GLI2, GLUD2, GPR107, GRK1, GRK4, GRK7, GSDMD, GSK3A, GSK3B, GSTP1, H3-3A, H3C2, H3C3, HCK, HDAC1, HDAC10, HDAC11, HDAC2, HDAC3, HDAC4, HDAC5, HDAC6, HDAC7, HDAC8, HDAC9, HES1, HES5, HEY1, HGF, HIPK2, HIPK3, HIPK4, HLA-DMB, HNF1B, HOXB13, HOXB6, HRAS, HSP90AA1, HSP90AB1, HSP90B1, HSPA14, HSPA1B, HSPA4, HSPA4L, HSPA5, HSPA6, HSPA8, HSPA9, HSPBAP1, HSPBP1, HSPH1, HTRA2, HUNK, IDH1, IFT172, IGF1R, IKBKB, IKBKE, INCENP, INSR, INSRR, IPO8, IQUB, IRAK1, IRAK4, ITGAD, ITK, ITPA, JAK2, JAK3, JCAD, KCND2, KCNH3, KDM1A, KDM4B, KDM4C, KDM4E, KDR, KIF19, KIF4B, KIT, KLC3, KMT2A, KRAS, KRT24, LAMA2, LATS2, LCK, LGI1, LIMK1, LIMK2, LOXL3, LRP1B, LRP2, LRP4, LRP8, LTK, LYN, MAGEC1, MAP2K1, MAP2K2, MAP2K3, MAP2K4, MAP2K5, MAP2K6, MAP2K7, MAP3K10, MAP3K11, MAP3K13, MAP3K15, MAP3K19, MAP3K2, MAP3K20, MAP3K3, MAP3K7, MAP3K9, MAP4K1, MAP4K2, MAP4K3, MAP4K4, MAP4K5, MAPK1, MAPK11, MAPK12, MAPK15, MAPK3, MAPK6, MAPK7, MAPK8, MAPK9, MAPKAPK2, MARK1, MARK2, MARK3, MAST1, MCOLN2, MDM2, MDM4, MELK, MERTK, MET, METTL3, MFNG, MINK1, MKNK1, MKNK2, MTOR, MTUS1, MUC13, MUSK, MXRA5, MYBPH, MYC, MYCN, MYLK, MYO5B, MYSM1, MYT1L, NDST1, NEB, NEK2, NEURL1, NLK, NLRP5, NOTCH1, NOTCH2, NOTCH3, NRAS, NSD2, NTRK1, NTRK2, NTRK3, NUAK1, NUAK2, NXPE1, OR13F1, OR1J4, OR4A16, OR52A1, OSBPL1A, OSR2, OXSR1, PABPC1, PADI1, PAK1, PAK3, PAK4, PAK5, PAK6, PAMR1, PARD6A, PARP1, PARP2, PCDHA12, PCDHGA3, PCLO, PDGFRA, PDGFRB, PDK4, PDZRN4, PHKG1, PHKG2, PIK3C2B, PIK3C2G, PIK3CA, PIK3CB, PIK3CD, PIK3CG, PIM3, PIMREG, PIP4K2B, PIP5K1A, PKMYT1, PKN1, PLEKHM1, PLK1, PLK4, PLXNA3, PNPLA6, POR, POTEC, PPIA, PPM1D, PPP1CA, PPP1CB, PPP1CC, PPP1R2, PRDM11, PRDM4, PRKAA1, PRKAA2, PRKACA, PRKACB, PRKACG, PRKCA, PRKCB, PRKCE, PRKCG, PRKCI, PRKD1, PRKD2, PRKD3, PSD, PSENEN, PSMB5, PSME2, PTEN, PTK2, PTK2B, PTK6, PTPA, PTPN6, PTPRD, PTPRG, PURB, PYGB, RAF1, RASIP1, RETREG1, RIOK2, RIOK3, RIPK2, RIPK4, RLF, RNF123, ROCK1, ROCK2, ROPN1, ROS1, RPS6KA1, RPS6KA2, RPS6KA3, RPS6KA4, RPS6KA5, RPS6KA6, RUMY2, SAMD9, SBK1, SBK3, SEMA6C, SETD2, SFRP1, SHH, SHROOM2, SIGLEC12, SIK1, SIK2, SKAP1, SKOR1, SLC18A3, SLC22A1, SLC22A3, SLC22A9, SLC35E2B, SLC4A10, SLC9A2, SLK, SMO, SOS1, SOX10, SP4, SRC, SRMS, SRPK2, SRPK3, STAB1, STK10, STK11, STK16, STK17A, STK17B, STK24, STK25, STK26, STK3, STK33, STK35, STK36, STK38, STK39, STK4, SYK, SYTL4, TANC1, TAOK1, TAOK2, TAOK3, TEK, TESK1, TET1, TEX14, TEX15, TEX44, TGFBR1, TGFBR2, THBS4, THOC1, TIE1, TLK1, TLK2, TLL2, TMEM129, TMEM213, TNIK, TNK1, TNK2, TNNI3K, TOGARAM1, TP53, TP63, TP73, TPX2, TRAP1, TRIM25, TRIOBP, TRO, TRPV2, TTC17, TTK, TXK, TYK2, TYRO3, UBASH3A, UBN1, UGP2, ULK1, ULK2, ULK3, UMODL1, UNC13B, UPF2, VEGFA, VGF, VIM, VPS4B, WDR19, WDR37, WDR87, WEE1, WEE2, XIRP2, YES1, ZBED2, ZBED8, ZC3H13, ZCCHC12, ZMYM1, ZNF134, ZNF302, ZNF560, ZNF677, ZSCAN31, ZZEF1
